Paper: PMC7671463
Gene lists read by software from the paper's tables and supplementary files (Rummagene). Names were converted to human gene symbols, whatever the organism studied; row order is not kept.

Column: itt-9-273.nxml--Gene
Genes (5): SETD2, BAP1, PTEN, CDKN2A, TP53
